Paper: PMC7505223
Gene lists read by software from the paper's tables and supplementary files (Rummagene). Names were converted to human gene symbols, whatever the organism studied; row order is not kept.

Column: mmc4.xlsx-drug-target_interaction-Target
Caption: Multimedia component 4
Genes (718): AAK1 ABCB1 ABCC1 ABCC2 ABCC4 ABCC5 ABCG2 ABL1 ABL2 ACE ACHE ACVR1 ACVR1B ACVRL1 ADH4 ADK ADORA1 ADORA2A ADORA2B ADORA3 ADRA1A ADRA1B ADRA1D ADRA2A ADRA2B ADRA2C ADRB1 ADRB2 ADRB3 AGTR1 AGTR2 AHR AKR1B1 AKR1C1 AKR1C2 AKR1C3 AKR1C4 ALB ALDH1A1 ALK ALKBH2 ALKBH3 ALOX5 ALPG ALPL ANKK1 ANXA1 AOX1 APEX1 APP AR ASIC3 ASMT ATAD5 ATP2C1 ATP5F1D AURKA AURKB AURKC AVPR1A AXL B2M BAZ2B BBOX1 BCHE BCL2 BDKRB1 BDKRB2 BLK BMP2K BMPR1B BMPR2 BMX BRAF BTK C1QA C1QB C1QC C1R C3 C4A C4B C4B_2 C5 CA1 CA12 CA14 CA2 CA3 CA4 CA5A CA5B CA6 CA7 CA9 CACNA1A CACNA1B CACNA1C CACNA1D CACNA1F CACNA1G CACNA1H CACNA1I CACNA1S CACNA2D1 CACNA2D2 CACNA2D3 CACNB1 CACNB2 CACNB3 CACNB4 CACNG1 CALM1 CALM2 CALM3 CALR CAMK1 CAMK1D CAMK1G CAMK2A CAMK2B CAMK2D CAMK2G CAMK4 CAMKK1 CAMKK2 CASK CASP1 CASP6 CASP7 CBX1 CCR2 CCR4 CDC25A CDC42 CDK14 CDK16 CDK17 CDK18 CDK19 CDK2 CDK4 CDK7 CDK8 CDKL2 CES1 CFTR CHEK1 CHRM1 CHRM2 CHRM3 CHRM4 CHRM5 CHRNA3 CHRNA7 CHUK CILK1 CLK1 CLK2 CLK4 CRBN CREBBP CSF1R CSF2RA CSF2RB CSNK1A1 CSNK1D CSNK1E CSNK2A1 CSNK2A2 CUL9 CXCL12 CXCL8 CYP1A2 CYP2C19 CYP2C9 CYP2D6 CYP3A4 DAO DAPK1 DAPK2 DAPK3 DBH DCLK1 DCLK2 DCLK3 DDR1 DDR2 DHFR DHODH DHRS9 DMPK DPP4 DPP9 DRD1 DRD2 DRD3 DRD4 DRD5 DYRK1A DYRK1B DYRK2 EBP EDNRA EGFR EGLN1 EGLN2 EGLN3 EHMT2 EIF2AK4 EIF4E ENPP1 EPHA1 EPHA2 EPHA3 EPHA6 EPHA8 EPHB1 EPHB4 EPHB6 EPX ERBB2 ERN1 ESR1 ESR2 EYA2 F10 F2 FABP2 FAP FCGR1A FCGR2A FCGR2B FCGR2C FCGR3A FCGR3B FDFT1 FER FES FGF2 FGFR1 FGFR2 FGFR3 FGFR4 FGR FKBP10 FKBP1A FKBP1B FKBP3 FKBP5 FLT1 FLT3 FLT4 FOLR1 FOLR2 FOLR3 FPGS FRK FYN G6PD GABRA1 GABRA2 GABRA3 GABRA4 GABRA5 GABRA6 GABRB1 GABRB2 GABRB3 GABRD GABRE GABRG1 GABRG2 GABRG3 GABRP GABRQ GAK GFER GGT1 GLO1 GLRA1 GLRA2 GLRA3 GMNN GRIA1 GRK1 GRK4 GRK5 GRK7 GSK3A GSK3B GSTA2 HBA1 HBA2 HCK HCN4 HDAC1 HIF1A HIPK1 HIPK2 HIPK3 HIPK4 HMGCR HRH1 HRH2 HRH3 HRH4 HSD11B1 HSD11B2 HSD17B10 HSD17B6 HSD3B1 HSP90AA1 HSPA5 HTR1A HTR1B HTR1D HTR1E HTR2A HTR2B HTR2C HTR3A HTR5A HTR6 HTR7 IDH1 IFNAR1 IFNAR2 IFNG IGF1R IKBKB IKBKE IL1B IL1R1 IL2 IL3RA IL4 IL5 IL6 IL6R IMPDH1 IMPDH2 INSR INSRR IRAK1 IRAK3 IRAK4 ITGA4 ITGAL ITGB2 ITK JAK1 JAK2 JAK3 JUN KARS1 KCNA1 KCNA10 KCNA3 KCNA7 KCNC2 KCNH2 KCNJ11 KCNJ6 KCNK10 KCNK18 KCNK2 KCNK3 KCNK9 KDM4E KDM5D KDR KIT KRT7 LATS1 LATS2 LCK LCT LRRK2 LTA4H LTK LYN MAOA MAOB MAP2K1 MAP2K2 MAP2K3 MAP2K4 MAP2K5 MAP3K1 MAP3K10 MAP3K11 MAP3K12 MAP3K13 MAP3K15 MAP3K19 MAP3K2 MAP3K20 MAP3K3 MAP3K7 MAP3K9 MAP4K1 MAP4K2 MAP4K3 MAP4K4 MAP4K5 MAPK1 MAPK10 MAPK14 MAPK7 MAPK8 MAPK9 MARK1 MARK2 MARK3 MARK4 MAST1 MC3R MC4R MC5R MELK MERTK MET MINK1 MITF MKNK2 MLNR MMP13 MMP2 MMP3 MMP7 MMP8 MMP9 MPO MT-CYB MT-ND1 MT3 MTNR1A MTNR1B MTOR MUSK MYLK MYLK2 MYLK3 MYLK4 MYO3B NCOA3 NEK3 NEK7 NEU1 NEU2 NFE2L2 NFKB1 NFKB2 NFKBIA NOS2 NPC1 NPSR1 NQO2 NR0B1 NR1H4 NR1I2 NR1I3 NR2E3 NR3C1 NR3C2 NT5C2 NTRK1 NTRK2 NTRK3 NUAK1 NUAK2 OGFOD1 OGFOD2 OPRD1 OPRK1 OPRM1 ORM1 ORM2 OXSR1 P3H1 P3H2 P3H3 P4HA1 P4HTM PADI4 PAK2 PAK3 PAK4 PAK5 PAK6 PAM PAX8 PBRM1 PCNA PDCD1 PDCD4 PDE10A PDE11A PDE1A PDE1B PDE2A PDE4A PDE4D PDE5A PDE6A PDE6C PDE6G PDE6H PDE7A PDE8A PDE9A PDGFRA PDGFRB PDPK1 PGR PHKG1 PHKG2 PHYH PI4KB PIP4K2B PIP4K2C PIP5K1A PKN1 PKN2 PLA2G1B PLA2G2A PLAT PLG PLK1 PLK2 PLK3 PLK4 PLOD1 PLOD2 PLOD3 PPARA PPARD PPARG PPP3CA PPP3CC PRG2 PRKAA1 PRKAA2 PRKAB1 PRKAB2 PRKACA PRKAG1 PRKAG2 PRKAG3 PRKCD PRKCE PRKCQ PRKD1 PRKD2 PRKD3 PRKG1 PRKG2 PRNP PRP4K PTGDR2 PTGER2 PTGES PTGR2 PTGS1 PTGS2 PTK2 PTK2B RAD52 RAF1 RARA RARB RCE1 RDH5 RECQL REN RET RGS16 RGS19 RGS4 RGS7 RGS8 RIOK1 RIOK2 RIOK3 RIPK1 RIPK4 ROCK1 ROCK2 RORA RORB RORC ROS1 RPS6KA1 RPS6KA2 RPS6KA3 RPS6KA4 RPS6KA5 RPS6KA6 RPS6KB1 RYR1 S1PR1 S1PR3 S1PR4 S1PR5 SBK1 SBK3 SCN5A SCN7A SDC2 SENP8 SERPINA6 SERPINC1 SF3B3 SGK3 SGPL1 SHBG SIGMAR1 SIK1 SIK2 SIK3 SLC15A1 SLC19A1 SLC22A1 SLC22A11 SLC22A2 SLC22A3 SLC22A6 SLC22A8 SLC23A1 SLC28A1 SLC29A4 SLC46A1 SLC47A1 SLC47A2 SLC5A1 SLC5A11 SLC5A2 SLC5A4 SLC5A8 SLC6A2 SLC6A3 SLC6A4 SLCO1B1 SLCO1B3 SLCO2B1 SLK SMAD3 SMPD1 SQLE SRC SRD5A1 SRD5A2 SRD5A3 SRPK1 SRPK2 SRPK3 STK10 STK11 STK16 STK17A STK17B STK24 STK25 STK26 STK3 STK33 STK35 STK39 STK4 SYK TACR2 TAOK1 TAOK2 TAOK3 TBK1 TBXAS1 TDP1 TEK TGFBR1 THAP1 THBD THRA THRB TIE1 TLR7 TLR9 TMLHE TNF TNIK TNK1 TNK2 TNNI3K TOP1 TOP2A TP53 TPCN1 TPCN2 TSHR TSSK1B TTK TUBB TUBB1 TUBB4B TXK TYK2 TYMS TYRO3 ULK1 ULK2 ULK3 USP1 VDR VEGFA VRK2 WEE1 YES1 ZAP70

Column: mmc3.xlsx-CoV_host_proteins-Official_Gene_Symbol
Caption: Multimedia component 3
Genes (675): AAR2 AASDHPPT AASS AATF ABCC1 ABHD17A ACAD9 ACADM ACBD5 ACE2 ACLY ACO2 ACSL3 ACTR3 ADAM9 ADAMTS1 AGPS AHSG AIFM1 AKAP8 AKAP8L AKAP9 ALB ALDOA ALG11 ALG5 ALG8 ANO6 ANPEP ANXA2 AP2A2 AP2M1 AP3B1 APCS APOA1 APOA2 APOD APOH APOL1 APOM ARF6 ARHGEF2 ARL6IP6 ARPC4 ATAD3A ATAD3B ATE1 ATF5 ATP13A3 ATP1A1 ATP1B1 ATP2A2 ATP5MG ATP6AP1 ATP6V1A ATP6V1G1 BAG2 BAG5 BAG6 BCAS2 BCKDK BCL2 BCL2A1 BCL2L1 BCL2L2 BCS1L BLVRB BOP1 BRD2 BRD4 BTF3 BZW2 C1QBP C1RL C1orf50 C4B C4BPA C5 C6 C8A CALM3 CALU CAMLG CAPZA1 CAPZA2 CAV1 CCDC86 CCT3 CCT4 CCT5 CCT6A CCT7 CCT8 CD209 CD9 CDK1 CDK5RAP2 CEACAM1 CENPF CEP112 CEP135 CEP170 CEP250 CEP350 CEP43 CEP68 CFB CFHR5 CFI CFP CHEK2 CHMP2A CHMP2B CHMP4B CHPF CHPF2 CISD3 CIT CLCC1 CLEC3B CLEC4G CLEC4M CLIP4 CLPB CMC1 CNTRL COL6A1 COLGALT1 COMT COPA COPB1 COPB2 COPG2 COQ8B CORO1C CPN1 CRKL CRP CRTC3 CSDE1 CSNK2A2 CSNK2B CUL2 CWC27 CYB5B CYB5R3 DCAF7 DCAKD DCTN2 DCTPP1 DDAH2 DDX1 DDX10 DDX20 DDX21 DDX23 DDX24 DDX39A DDX41 DDX5 DKC1 DLD DNAJA3 DNAJB1 DNAJC10 DNAJC11 DNAJC19 DNAJC7 DNMT1 DOCK7 DPH5 DPM1 DPP4 DPY19L1 DSP EBNA1BP2 ECSIT EDC4 EDEM3 EEF1A1 EIF3A EIF3B EIF3E EIF3F EIF3I EIF4E2 EIF4H ELOB ELOC EMC1 EMD ENO1 ERC1 ERGIC1 ERLEC1 ERMP1 ERO1B ERP44 ETFA EXOSC2 EXOSC3 EXOSC5 EXOSC7 EXOSC8 F2RL1 F5 FAF2 FAM162A FAM8A1 FAR2 FAS FASTKD5 FBLN5 FBN1 FBN2 FBXL12 FCN2 FGL2 FKBP10 FKBP15 FKBP1A FKBP7 FLNA FLNC FMR1 FOXRED2 FYCO1 G3BP1 G3BP2 GALK1 GBF1 GCC1 GCC2 GDF15 GEMIN4 GFER GGCX GGH GHITM GIGYF2 GLA GNAS GNB1 GNG5 GOLGA2 GOLGA3 GOLGA7 GOLGB1 GORASP1 GPAA1 GPLD1 GPX1 GRIPAP1 GRPEL1 GSK3A GSK3B GTF2F2 GTF3C1 GTPBP4 HADHA HAUS6 HDAC2 HEATR3 HECTD1 HGS HMOX1 HNRNPA0 HNRNPA1 HNRNPA2B1 HNRNPA3 HNRNPUL1 HNRNPUL2 HOOK1 HP1BP3 HRG HS2ST1 HS6ST2 HSBP1 HSPA4 HSPA4L HSPA5 HSPA9 HSPD1 HYOU1 IDE IFTAP IKBKB IL17RA IMMT IMPDH2 INHBE INTS4 IPO8 IRF3 ITGB1 ITIH3 ITIH4 JAKMIP1 JUN KHSRP KIF11 KIF5B KPNA2 KPNA4 KPNB1 KRI1 LARP1 LARP4B LARP7 LAS1L LBR LDHA LDHB LGALS3BP LMAN2 LOC102724594 LOX LUC7L2 LYAR MACROH2A2 MAP7D1 MARK1 MARK2 MARK3 MAT2B MCL1 MCM3 MDN1 MEPCE MFGE8 MIB1 MIF4GD MIPOL1 MKI67 MKRN2 MKRN3 MMRN1 MOGS MOV10 MPHOSPH10 MRM3 MRPS2 MRPS22 MRPS25 MRPS27 MRPS5 MRTO4 MT-CO2 MT-ND4L MTCH1 MTDH MTHFD1 MTREX MYCBP2 MYL12A MYL6 MYO1B MYO6 NACA NARS2 NAT10 NAT14 NDFIP2 NDUFA10 NDUFAF1 NDUFAF2 NDUFB9 NEK9 NEU1 NGDN NGLY1 NHERF1 NIN NINL NKRF NLRX1 NMT1 NOC3L NOL10 NOMO3 NONO NOP2 NOP56 NPC2 NPEPPS NPM1 NPTX1 NSD2 NUCLEOLIN NUDCD1 NUP210 NUP214 NUP54 NUP58 NUP62 NUP88 NUP98 NUTF2 NVL ORM1 ORM2 OS9 PABPC1 PABPC4 PAICS PAK1IP1 PARP1 PARP12 PCBP1 PCBP2 PCNA PCNT PCSK6 PCYOX1 PDE4DIP PDZD11 PF4 PFDN5 PFKFB3 PFN1 PHB1 PIGO PIGS PITRM1 PKP2 PLAT PLD3 PLEKHA5 PLEKHF2 PLOD2 PLRG1 PLS3 PMPCA PMPCB POFUT1 POGLUT2 POGLUT3 POLA1 POLA2 POLR2B POLRMT POR PPBP PPIA PPIG PPIH PPIL3 PPM1B PPP1CA PPP1CB PPP2R1A PPP6R3 PPT1 PRIM1 PRIM2 PRKACA PRKAR2A PRKAR2B PRKRA PRP4K PRPF3 PRRC2B PSMA2 PSMA4 PSMA6 PSMC1 PSMC2 PSMC5 PSMD1 PSMD11 PSMD13 PSMD2 PSMD6 PSMD7 PSMD8 PTBP1 PTBP2 PTGES2 PUF60 PUSL1 PVR PWP1 QPCTL QSOX2 RAB10 RAB14 RAB18 RAB1A RAB2A RAB5C RAB7A RAB8A RACK1 RAE1 RALA RAP1GDS1 RBBP7 RBM28 RBM34 RBM39 RBM41 RBMX RBP4 RBX1 RCAN3 RCN1 RCN2 RDX REEP5 REEP6 RETREG3 RFC1 RFC3 RHOA RIPK1 RNF41 RO60 RPL13A RPL19 RPL36 RPS17 RPS18 RPS20 RPSA RRM2 RRP9 RSL1D1 RSL24D1 RTN4 RUVBL1 RYBP SAA1 SAA2 SAA4 SAAL1 SART3 SBNO1 SCAP SCARB1 SCCPDH SCFD1 SDF2 SELENOS SEPSECS SERBP1 SERPINA3 SERPING1 SFTPD SGTA SIGMAR1 SIL1 SIRT5 SKP2 SLC25A1 SLC25A10 SLC25A11 SLC25A21 SLC25A22 SLC25A3 SLC27A2 SLC30A6 SLC30A7 SLC30A9 SLC44A2 SLU7 SMAD3 SMC2 SMC4 SMOC1 SNAP47 SND1 SNIP1 SNRPA SNX9 SPARC SPART SPECC1 SRBD1 SRP19 SRP54 SRP72 SRPK1 SRSF5 STAT3 STAT5A STC2 STIP1 STOM STOML2 STX5 SUN2 SYNCRIP TAGLN2 TAPT1 TARS2 TBCA TBK1 TBKBP1 TBL3 TCF12 TCP1 TECR TERF1 TEX10 TFEB TGFB1 THTPA TIMM10 TIMM10B TIMM29 TIMM50 TIMM8B TIMM9 TLE1 TLE3 TLE5 TM2D3 TMED5 TMEM33 TMEM39B TMEM97 TMOD3 TMPRSS2 TOMM70 TOP1 TOR1A TOR1AIP1 TPM3 TPM4 TPSAB1 TRIM59 TRMT1 TRMT1L TSLIG3A TSR1 TUBGCP2 TUBGCP3 TWF2 TXNL4A TYSND1 UBA1 UBAP2 UBAP2L UBE2I UBR5 UBXN8 UGGT2 UPF1 USP13 USP54 VCAM1 VKORC1 VPS11 VPS39 VTN WASHC4 WDR6 WFS1 XPO1 XPOT XRN2 YBX3 YIF1A YKT6 YTHDF2 YWHAQ ZC3H18 ZC3H7A ZCRB1 ZDHHC5 ZNF318 ZNF503 ZNF768 ZYG11B ZYX
